Source: Rummagene, which extracts columns of genes from supplementary tables. Genes are given as human symbols even where the study used another organism, and not in the table's order.

Genes (6): TCN1 CYP19A1 TP63 ABCD1 ALLC UNK
Column: mSphere.00843-20-st002.xlsx-Supplementary_Table_2-Unnamed_4

Paper: PMC7568651
